Paper: PMC9802577
Gene lists read by software from the paper's tables and supplementary files (Rummagene). Names were converted to human gene symbols, whatever the organism studied; row order is not kept.

Column: fmicb-13-1086800.nxml--Food_markets; Table_1.XLSX-Table_S1-Food_markets
Caption: markets, the isolation rates of P. mirabilis varied from 4.76% (1/21) to 53.33% (8/15) (**Table 1**)  Isolation rates of P. mirabilis in 14 food marketsChicken meatF1F2F3F4F5F6F7F8F9F10F11F12F13F14Total
Genes (10): F2 F7 F9 F8 F11 F5 ATP5PF F12 F10 F3
